Paper: PMC10153339
Source: Rummagene, which extracts columns of genes from supplementary tables. Genes are given as human symbols even where the study used another organism, and not in the table's order.

Column: media-8.xls-TableS8-Supplementary_Table_S8
Caption: cells of responders and non-responders, revealed 38 differentially expressed genes (FDR 5%; Fig. 5a, **Supplementary Table S8**)  Table S8: Differentially expressed genes in CD56dim CD16+ NK cells. Genes with log2 FC > ± 0.25, FDR pvalue < 0.05 and expressed in at least 10% of the cells in both groups (R, NR) were considered to be significantly differentially expressed
Genes (34): DDX3Y AREG GZMH RAMP1 CMC1 XCL2 UCP2 BTN3A2 AK5 MZT2A TSC22D3 KCNAB2 MYOM2 POLR2J3 GNLY KIR2DL1 PRMT2 KLRC2 THEMIS2 IFNG BHLHE40 CHI3L2 DIP2A SLA2 LAIR2 EIF3G SYNGR1 MT-CO1 MT-CYB ERAP2 SELL SPTBN1 CMIP ITM2A
